Paper: PMC7997248
Gene lists read by software from the paper's tables and supplementary files (Rummagene). Names were converted to human gene symbols, whatever the organism studied; row order is not kept.

Column: pharmaceuticals-14-00194.nxml--Targets
Genes (29): DKK1, PRXL2A, FBXW7, NEDD9, BBC3, SOCS2, PAK4, HOXA10, UBE2B, TMEM182, CDC73, DICER1, DNMT3B, CXCR4, TMEM184B, DND1, AXIN1, RUNX2, PAK1, AKT1, PTEN, GNAI2, BRD4, TAGLN2, ITGA3, DDR1, ADAM10, ZBTB7A, IGF1R
